Paper: PMC12630016
Gene lists read by software from the paper's tables and supplementary files (Rummagene). Names were converted to human gene symbols, whatever the organism studied; row order is not kept.

Column: pgpm-18-263.nxml-Table_1-Genes
Genes (16): ALB, ANXA5, CASP3, CCL5, ESR1, GSK3B, HSP90AA1, IGF1R, MAP2K1, MAPK14, MMP9, PPARA, PPARG, PTPN1, SRC, STAT1
